Paper: PMC7131892 (part 181 of 222)
Gene lists read by software from the paper's tables and supplementary files (Rummagene). Names were converted to human gene symbols, whatever the organism studied; row order is not kept.

Column: NIHMS1554664-supplement-Sup_DataSet_6.xlsx-GO_Neuron_ASD-Unnamed_83
Genes (64): ABHD2, AP3S1, ASPH, ATP8A1, B2M, BAG1, CDADC1, CENPE, CHST14, CYP3A4, DDX49, DHFR, E2F1, ECHDC1, EEF1G, EP400, FAT2, FBXW9, FOS, GNAS, GRM5, H3C13, HDAC2, HDAC5, HTR2A, IKBKB, IL1A, INPP5E, INTS3, IQGAP1, ITGA6, JAK2, KATNA1, KCNJ9, LAPTM5, LSR, MAPK1, MAPKAP1, MOCS1, MRPL32, NKX2-1, NKX3-1, NR1D1, NRAP, OR2AT4, PARK7, PDE1C, PDIA3, PEG3, PHLDA3, PLK2, PRR16, PTPRS, RAB23, RAB6A, RAB8B, RPRD1B, SCARB2, SCN1A, TAF12, TM9SF1, UBAP1L, USP22, ZC3H12A

Column: NIHMS1554664-supplement-Sup_DataSet_6.xlsx-GO_Neuron_ASD-Unnamed_84
Genes (63): ABCB8, ACTR3, AP3M1, ARHGAP21, ARHGEF2, ATG9A, ATP2B2, ATP4A, CAMK2G, CD200, CHRNB1, CYP3A7, DENND1A, DNM1L, EEF1A2, EGR1, EIF4H, EPB42, GABARAPL1, GNAL, GRIN2D, GSR, H2AC20, H3C13, HAS3, ID4, IL1B, IPPK, KDM4E, KIF21A, LRRC52, MFGE8, MGMT, MLYCD, MYO9B, NOD2, NOLC1, NOX4, OR10H3, PANK2, PARP1, PCOLCE2, PCSK9, PDXP, PIK3CG, PRKCD, PSMF1, RBFA, RPS27L, RYR2, SDC2, SDK1, SH3PXD2B, SMURF2, SNCA, SVIL, TAB1, TMCO6, TMOD1, TUBB6, UBE2G1, WFDC2, XYLB

Column: NIHMS1554664-supplement-Sup_DataSet_6.xlsx-GO_Neuron_ASD-Unnamed_85
Genes (63): ALKBH6, ARAP3, ATF7IP, ATP13A1, AXL, BBS1, BLOC1S4, CENPA, CHMP4B, CSGALNACT2, CYGB, DDX18, DYRK2, EFTUD2, EIF3A, EZR, FA2H, FBXO44, FFAR1, FNDC3A, GAS2L3, GLRA3, GRAP2, GSAP, GSK3A, GSPT1, H2AC21, KCNF1, LIAS, MYG1, MYO1E, NELFA, NPY5R, NUCB1, OR10H2, PLCH2, PLN, PPCS, PRELID1, PSMB2, PTGS1, RAB3B, RAB4B, RAG2, RANBP1, RHOB, SKP1, SLC39A12, SMTNL1, SOX17, SPACA3, SSX2IP, STAC2, TBC1D12, TECPR1, THTPA, TRIP6, TUBAL3, USP14, UVRAG, VPS33A, WDR91, ZNF804A

Column: NIHMS1554664-supplement-Sup_DataSet_6.xlsx-GO_Neuron_ASD-Unnamed_86
Genes (62): ADD1, ALOX15, APOA1, B3GNT2, BAZ1A, BECN1, CAV1, CBFA2T3, CDH2, CLPTM1, CLVS1, CPEB3, CRAT, CTNND1, DHX15, DNAH11, DNMT3B, DUSP15, EIF2S3B, EIF3E, EP300, EPB41, FANCD2, GDPD5, GIT1, HSF1, HSPA2, IDUA, IL22RA2, KATNAL1, KCNJ3, KLHL41, MAP1LC3A, MAPT, MAT2A, MED10, MLYCD, MYO10, NAA60, NOVA1, NUP155, OR52A5, RAB12, RAB20, RHOH, RIOK3, RUVBL1, RXRA, SMAD4, SNX19, SPTBN1, SPTBN2, SS18L1, STAT3, STX1A, SYTL1, TBC1D10A, TBC1D2, TDRD12, TPGS1, TRIAP1, TRMT9B

Column: NIHMS1554664-supplement-Sup_DataSet_6.xlsx-GO_Neuron_ASD-Unnamed_87
Genes (62): ABCA2, ABL2, ACSBG2, AMER3, ARHGAP9, ARHGEF25, ARPP19, ARV1, B3GNT2, BCL6, CASS4, CEMIP, CHRNB2, CTSF, CYP26A1, CYP4A22, DMAP1, DPF3, DYNC2H1, EGLN2, F2RL3, FCER2, G6PC2, GGA1, GLRA1, GPER1, H2BC21, H3-5, HAS2, HCN1, HSP90AB1, INPP5D, INSR, INTS6, JUN, KIF14, KLHL9, LARP4B, MAEL, MAP1LC3B, MAVS, MKRN1, MYL7, NCOA2, OCA2, OR1A1, PCNT, PEX14, PHF13, PIWIL2, RAB31, RARRES2, RHOT1, RPS16, RPS6KA5, RUNDC3A, RWDD3, SFRP2, SRPRA, SUPT20H, VPS16, ZBTB16

Column: NIHMS1554664-supplement-Sup_DataSet_6.xlsx-GO_Neuron_ASD-Unnamed_88
Genes (61): ABCG4, ACSS2, AHSP, AKAP9, ARHGEF2, ASAP3, ASF1B, BACC1, BEND3, C1QTNF1, CHAMP1, CHST11, CREM, DDX50, DMAP1, DSCAM, DSP, FNBP4, GFI1, GFM1, GPI, H1-0, HAAO, HPS4, HSF1, IFT140, IRGM, KCNJ2, KCNK5, KIF2C, KPNA1, MAPK3, MAPK7, MAS1, MBTPS1, MED6, MTOR, MX2, NCS1, NEURL1, NFKBIA, OR1A2, P2RX7, PCYT1A, POLR2C, PRKAG2, PTPRK, PYCR3, RASAL3, RGS9, SNX18, STAC, TLK2, TRAF2, TRAF6, TRIM67, TTBK1, TWF2, TWIST1, UBAP2L, ZFHX3

Column: NIHMS1554664-supplement-Sup_DataSet_6.xlsx-GO_Neuron_ASD-Unnamed_89
Genes (60): ADORA2A, ARL13B, BLOC1S5, C9orf72, CD79A, CTNNAL1, DCTN2, DDB2, DOCK7, DSEL, ECT2, EDF1, FXYD1, GATA2, GNA12, GPI, H1-8, H3-5, INO80, KCNV1, KLF13, LEP, LHFPL2, LPXN, MAPKAPK2, MBD5, MPDZ, MYH4, NCOR2, NPC1, NPRL3, OR8I2, PFN1, PLCB1, PPT1, PREX1, PTPRD, RACK1, RAD51C, RARG, RPL28, RPL6, RPLP0, RPS19, S100A8, SEPTIN5, SESN2, SH3GLB1, SIRT1, SLA2, SMAD3, SPMAP2, STAR, SYNPO, TAF1L, TRIM46, TRIOBP, TYW5, USB1, WDR45B

Column: NIHMS1554664-supplement-Sup_DataSet_6.xlsx-GO_Neuron_ASD-Unnamed_90
Genes (58): ABHD17B, ACLY, ACOT7, ANXA2, ARRB2, ASTN2, ATF4, BBS10, BLOC1S3, CAMKV, CASC3, CBLB, CD33, CDC20, CDHR5, CSPG4, DHX40, EARS2, EGR2, EML4, ERFE, ERLIN1, EXOSC4, FBP2, GDPD1, GOT2, H1-0, HES5, IFT56, INIP, LAMB2, MAPKAP1, MDM2, MELTF, MICALL1, MINDY2, MMP26, MPV17L2, NFATC2, NKX6-1, NPR1, NUP62, OR4C11, PIK3CD, PPP2R1A, PRPF19, RAB6A, RPLP0, SLC9A1, SNAPIN, SPINK7, ST14, TBC1D9, TGFB1, TMC1, TUBB4B, UBXN2A, USP10

Column: NIHMS1554664-supplement-Sup_DataSet_6.xlsx-GO_Neuron_ASD-Unnamed_91
Genes (57): ABCE1, ADAP2, ATL1, B4GAT1, BLOC1S2, CACNA1A, CACNB2, CACNG7, CEACAM5, CFL1, CNOT12, DENND1A, DVL1, EEF1AKMT3, FBXL8, FER, FSCN3, FZD4, G6PC1, GCH1, GLRA1, HAS1, HCK, HCLS1, ICAM1, INSR, LYST, MADCAM1, MCHR1, MTFMT, MTMR4, MYH15, NAP1L4, NCOR2, NLRP7, NOS3, NRGN, NSL1, OR8U1, PDXP, PIKFYVE, PLD6, PLXNB1, PRPF40B, PSD4, PSMA1, PTPN11, PXN, RECQL5, RPS6KB1, SBF1, SCD, SEC24C, SP3, TBC1D19, TSC2, UBASH3B

Column: NIHMS1554664-supplement-Sup_DataSet_6.xlsx-GO_Neuron_ASD-Unnamed_92
Genes (56): ADIPOQ, ARF1, ATM, BAG5, BCAT2, C1QBP, CAPZA3, CCT4, CHMP1B, CHST2, CPEB3, CPSF6, CTBP2, CTCFL, DDX5, DNASE2, EHMT1, FARP1, GEM, GNA13, HMGN1, HSD3B7, IFT70B, INTS9, KCNC1, KCNC2, KLKB1, KPNB1, KRT1, LMO7, MAPT, MCF2L, MEFV, MPPE1, MTA1, MUL1, OPA1, OR4X2, PDGFB, POMZP3, PRKAA1, RANBP1, RAPGEF2, RNF125, SELENOS, SKIC3, SLC9A1, SNCA, SNCG, SOD1, STAG1, STAT5B, TYK2, UCHL1, USP42, USP6

Column: NIHMS1554664-supplement-Sup_DataSet_6.xlsx-GO_Neuron_ASD-Unnamed_93
Genes (56): ABCC3, ANXA2, APP, ATP1B2, BARD1, C12orf57, CACNG2, CALR, CHST1, COQ3, CRKL, DGKI, ELMOD1, ENOSF1, F10, FXN, GALNTL5, GAPDHS, GRAP, H3C14, HMGA2, ICAM1, IFT70A, JAK3, KAT8, KIF14, LINGO2, MRPL27, MYO10, NCOA3, NEDD8, NEURL1, NFKB1, NRAS, NUP62, OR10V1, PBK, PLCD1, PLEKHG1, POP1, PPM1J, PRDM14, PTPN2, RALB, RIOK3, RPL18A, RRAD, RUVBL2, SGSM3, SHMT1, SUCLG2, SUMO1, TDRKH, TECR, TFAP4, ULK4

Column: NIHMS1554664-supplement-Sup_DataSet_6.xlsx-GO_Neuron_ASD-Unnamed_94
Genes (54): ADRM1, AMIGO3, ARAP3, B3GALT6, CACNB3, CRACR2A, CSF2RB, CTSE, CYP2C19, DHX15, DNAJC25-GNG10, FBXW7, GGT5, GLDC, GTPBP2, HECW2, HERC1, INTS10, ITGA6, ITGB1BP1, MAPK14, MYO1A, NCF1, OGDH, OPA1, OR5A1, P2RX1, P4HTM, PARK7, PCBD2, PDE4C, PER2, PLA2G6, PXYLP1, RAB5A, RAD9B, RASA4, RASAL1, RGCC, RPL34, RPS3, SCN1A, SESTD1, SHOX2, SLA, SLC26A3, SOCS5, SP1, SYT8, TBC1D10A, TESK1, USP22, USP7, VIL1

Column: NIHMS1554664-supplement-Sup_DataSet_6.xlsx-GO_Neuron_ASD-Unnamed_95
Genes (54): ACOD1, ADGRB1, AP2A1, APOE, ASIC2, ATG3, B3GNT4, BAIAP2L2, BMF, CD200, DDX25, DPPA3, DST, ERI1, FBXO4, GAPDHS, GATA2, GDPD5, GNA14, H2BC18, HERC5, IFT54, IL2RB, INPP5K, IQSEC3, ISCA2, ITGA6, KCNJ4, LDHA, MICALL1, MSC, MYO5B, OPRD1, OR5B12, PIRT, PLEKHA1, PLOD3, PPARA, PPARGC1A, PPEF2, PRKN, PSME3, PTGER4, RND1, ROBO1, SENP5, SEPSECS, SLC16A8, SLC4A10, SOX4, SRSF3, TBC1D30, TFR2, ZP1

Column: NIHMS1554664-supplement-Sup_DataSet_6.xlsx-GO_Neuron_ASD-Unnamed_96
Genes (53): ACSM6, ADRA1A, ALDOA, ATG12, B3GNT8, CETN3, CNTRL, COQ3, CYP2D6, DCTN1, DDX25, ENG, EPHB3, ESR1, FBXL4, GAP43, GNAQ, GSK3A, GTF3C4, HCLS1, HIF1AN, HMGN1, HSPA8, IPO13, KCNV2, LPAR3, MAPK3, NEURL1, OR5B2, PACSIN2, PELI2, PPP1R9B, PPP2R2B, PRKAG2, PTCH1, RANGAP1, RFK, RIC8B, SAA1, SARS2, SC5D, SLC34A1, SNAP23, SNCA, SNX6, SOX1, SV2A, TEAD1, TET3, TWF2, USP29, VPS18, XRCC4

Column: NIHMS1554664-supplement-Sup_DataSet_6.xlsx-GO_Neuron_ASD-Unnamed_97
Genes (51): ALKBH2, ALKBH3, APOE, ARPP21, ATP13A2, BAG2, CCNA1, CHUK, CLVS2, COQ10A, CPT1A, CXCL12, DCLRE1C, DDX6, DRD1, DYNLT2B, EIF4G2, ENC1, EYA3, EZR, GCK, GID4, GLRA1, GPC5, GPSM2, HCAR2, HDAC2, IL1B, IL20RB, IRS2, KCNG4, LGALS3, MPP2, MYH9, NEIL2, NEK6, OR9I1, PIH1D1, PPP1R3D, PRP4K, PTP4A3, PYCARD, RAD51C, RHOD, RIPK2, SMG9, SOS2, STK11, TIAM1, TRIM36, XBP1

Column: NIHMS1554664-supplement-Sup_DataSet_6.xlsx-GO_Neuron_ASD-Unnamed_98
Genes (51): AGO1, AMFR, ANGPTL3, APOC1, B3GNT3, C9orf72, CACNA1B, CATSPER3, CBLC, CCKBR, CDC25C, CDK2, CSK, CUBN, CYP2S1, CYP4F2, DAAM1, DDB2, DDX6, DYNLL2, ERBIN, ESYT3, FLRT2, GABRA4, ID4, IQCB1, KCNAB1, MCAT, MPHOSPH8, MTHFS, MTMR9, NLRP6, OR9G4, PAXIP1, PDE4B, PTGDS, RANGAP1, SEPTIN4, SKA1, SMAP1, SOCS3, SORBS1, SUPT7L, SYT4, TCIRG1, TEAD4, TRMT1, TUBB8B, UBA2, VPS4B, ZC3HAV1

Column: NIHMS1554664-supplement-Sup_DataSet_6.xlsx-GO_Neuron_ASD-Unnamed_99
Genes (50): ACAP2, AHSA1, ALDOB, APC, APOA5, ATP5F1B, ATP8A2, BABAM2, BMPR1A, BNIP3L, CARS1, CHST13, CLGN, DDRGK1, DDX25, DRD2, DSP, DYNLL2, ERLIN1, FTH1, GDPD5, GLRB, GMPPB, HSP90AB1, IK, IMPA1, IQCF1, KCNK9, LRSAM1, NEGR1, OGDH, OR5AR1, PIWIL2, PPARA, PREX1, PTPN2, RIN3, RIPK2, SAXO1, SCUBE1, SLC25A17, SNAPC2, TCP1, TGFB3, THBS2, TMPRSS3, TULP4, UFC1, YEATS4, ZFP36L1

Column: NIHMS1554664-supplement-Sup_DataSet_6.xlsx-GO_Neuron_ASD-Unnamed_100
Genes (49): APOA4, ARFGEF2, ASPA, CARMIL2, CDC5L, CFL1, CHST15, CRY2, CYP4A11, ECT2, EIF5, EPHB2, EXOSC6, EYA3, FGF8, FPGS, GSTZ1, GTF2H3, HSPB1, IKBKB, IKZF1, IL6ST, JAK2, KCNAB3, KDM4B, KIF5A, KLHL1, LAMTOR1, LDB1, LIN7A, MDM2, METRNL, NR3C1, NUP43, OR5AP2, PCLO, PLXDC1, POP4, RAB6A, RABGGTA, RPS13, SNRNP70, SNX9, SPACA7, SPHK1, SYNJ1, TET2, UBR3, ZBTB16

Column: NIHMS1554664-supplement-Sup_DataSet_6.xlsx-GO_Neuron_ASD-Unnamed_101
Genes (49): ADGRL3, APLNR, APOC3, ATIC, CCT8, CNGB3, CSE1L, CSNK1A1, CYGB, DDX55, DDX6, EXT1, FEZ1, GABRR2, GALK1, GBA1, GTF2H3, HIF1A, ISG15, KCNN4, KLHL8, LSM5, MAPT, MASTL, MRNIP, MYO1D, NAPEPLD, NFU1, NOP56, NPRL2, NRP1, OR8J1, P2RX1, PAK5, POR, PPP1R1A, RACGAP1, RPS16, SIRT1, SREBF2, STAMBP, STPG4, TBC1D17, TUBB6, UNC13A, USP37, VWC2L, WHAMM, ZGLP1

Column: NIHMS1554664-supplement-Sup_DataSet_6.xlsx-GO_Neuron_ASD-Unnamed_102
Genes (47): AKAP5, ALOX15, AMBRA1, AOAH, APOBEC3G, ARFIP2, AVP, CDKN1A, CHID1, CYTH1, DISP3, DRD3, EIF2B1, ENO3, FBL, FBXW8, GLI1, GPC6, JAK2, KCNS3, KIF3B, LIF, MAPRE1, MARCHF1, MB, MISP, OGG1, OPRM1, OR5T3, P2RX4, PAH, PARP9, PIP4K2A, PLCD3, PRKAG2, RASIP1, RELB, RELN, RFC5, RPL26, RTKN, SHANK2, TDRD9, TEX14, TIAM1, TUBAL3, USP44

Column: NIHMS1554664-supplement-Sup_DataSet_6.xlsx-GO_Neuron_ASD-Unnamed_103
Genes (48): ABL1, ACP6, ALOX12, APOBEC3D, APOC2, ARC, ARHGEF7, ASCC3, ASTN1, CAMK2N1, CAP2, CD81, CHMP4B, CHST6, CNOT2, CYP4F11, EIF2S3B, ELMOD3, GCK, GNG3, GPR18, HAT1, KCNG3, LACRT, LDB1, LSM1, LYZL4, LZIC, MAP6D1, MAPK1, MTSS2, MYO1E, NUP153, OR10H5, PARP11, PARP16, PIK3R2, POLR2I, PPP1R9B, PRKD2, RNF175, SF3B1, SHARPIN, SLC37A4, TENT4B, TRAPPC8, TRIB3, USP20

Column: NIHMS1554664-supplement-Sup_DataSet_6.xlsx-GO_Neuron_ASD-Unnamed_104
Genes (48): ACRBP, AGRN, AGT, ALDOC, APOBEC3C, BMP4, CACTIN, CDH5, CEP97, CLCN3, CYP7B1, DYNC1I1, EPAS1, EXOSC3, FGF9, FZD5, GAK, GAPDH, GPR12, GRM1, GSK3A, HAO1, HCN2, ITPKA, JAK1, KCNK3, L3MBTL3, MIF, MSH3, MVK, MYOD1, NPM2, OPA1, OR10AD1, PDS5A, PPCDC, PSD4, PSMB7, RAB3GAP1, RMND5B, RPS19, SGPP2, SH3BP1, SLC29A1, SRPRA, VAPA, VCAM1, WIPI2

Column: NIHMS1554664-supplement-Sup_DataSet_6.xlsx-GO_Neuron_ASD-Unnamed_105
Genes (47): ABRAXAS1, ACOT8, CD79A, CDH4, CDH9, CPEB3, CYP27B1, DCTN1, DOHH, F2, GPSM2, HSPA8, IDH1, ITGB3, KCND3, LMTK2, MAFB, MCF2L, MET, MX2, MYC, NDUFA9, NFKB1, NOP53, OR4D9, P4HTM, PARD6A, PEMT, PINK1, PLCB1, PRELP, PTPN13, RAD50, RANBP1, RWDD1, SHPRH, SLC26A8, SOS1, SOX9, SPTBN4, STARD9, STK24, STXBP1, SUMO1, SYTL3, TRIOBP, ZIC1

Column: NIHMS1554664-supplement-Sup_DataSet_6.xlsx-GO_Neuron_ASD-Unnamed_106
Genes (46): ADIPOQ, AP2A1, ASB15, ATP13A2, ATP6V0E1, CFAP157, CHD5, CLTA, CREBL2, CYP11B2, ELL, ERRFI1, ETV5, EWSR1, FOLR1, GABRG2, GATA2, IFI16, IL33, KCNH6, LPIN2, LYN, MAPK1, MTPAP, MTRF1L, NCOR1, NOD1, NOP53, NR4A2, NUP85, OLFM4, OR5B3, PACSIN2, PPM1K, RNF8, RRAS, SEPTIN5, SORD, SYK, SYT6, TRPC6, TRPM4, TSC2, UBE2Q1, UGDH, WASHC5

Column: NIHMS1554664-supplement-Sup_DataSet_6.xlsx-GO_Neuron_ASD-Unnamed_107
Genes (45): ABCC5, ALOXE3, ARHGAP32, ARL15, ASB10, BIRC2, CATSPER1, CCR6, CDC25A, CHSY3, CIT, COX17, DDX49, DROSHA, FEZF2, GGA2, HSPB1, HTR2A, KIF26B, KLHL10, LGALS1, LRRC24, MACIR, MED1, NCOA2, NEUROG1, NGB, OR10W1, PFKL, PPARGC1A, PTPRS, RGS2, RHOJ, RIPK1, RPL28, RPL3, RPS12, SLC8A1, SRSF4, STOML2, TOPBP1, TRIM28, UBFD1, VDR, VPS11

Column: NIHMS1554664-supplement-Sup_DataSet_6.xlsx-GO_Neuron_ASD-Unnamed_108
Genes (45): ACOD1, ANXA1, ARL17A, C1QTNF12, CALR, CD5, CDKN2A, CLASP2, CPEB4, DMXL2, DNAH1, DNMT1, DUS4L, DUSP7, EHD4, GIPC1, GNB3, GNGT2, GPC2, GRIN1, HBS1L, IMPA2, INS, IST1, LGI4, MEIOB, MPC2, MYH9, OR10K1, OSBP, PACRG, PCP4, PIK3R2, PLEKHG3, RET, RHEB, RNF168, RPL19, RPL23, S100PBP, SIPA1L2, SOX10, STAMBPL1, TPCN2, TRPC3

Column: NIHMS1554664-supplement-Sup_DataSet_6.xlsx-GO_Neuron_ASD-Unnamed_109
Genes (43): ALOX12B, ANKH, APOA5, APOBEC1, ARNT, BARD1, CAMK1D, CASC3, CAV1, CXCL9, DDX17, DNAH6, EPHB3, F2RL3, GARS1, GLIS2, GNG8, HEXA, HTR3A, IGSF8, KCNA2, KIF15, KLHL35, MAPK3, MFSD8, MYO1G, NDRG1, NIPBL, OR1L1, PIAS3, PPM1M, PRKAG2, PRMT8, QKI, RGS4, SFPQ, SIK1, SOCS3, TANC1, TJP1, TUBA1B, TUBB4B, ZFYVE21

Column: NIHMS1554664-supplement-Sup_DataSet_6.xlsx-GO_Neuron_ASD-Unnamed_110
Genes (44): ABCB6, ALOX15B, ANXA6, APOA4, ARHGEF10, BCAS2, BMP5, CASP3, CDC42EP1, CKS2, CTNNB1, EIF3E, F2RL2, HARS2, HS3ST5, KCNJ10, KIF27, KPNB1, LONP2, MAP1A, MAPK8, NOD1, OR2Y1, PCP4, PDGFB, PDPK1, PGD, PKLR, PRKAA1, PROCR, PTCD1, RAB3GAP2, RASAL1, RPS6KC1, SCN5A, SIX1, SMCP, SPTBN1, TAFA3, TBP, TP53INP1, UBE3B, UCHL1, USP8

Column: NIHMS1554664-supplement-Sup_DataSet_6.xlsx-GO_Neuron_ASD-Unnamed_111
Genes (43): ABCA1, ACBD5, APOC3, ARHGEF18, ARK2N, ARPP19, ARRB2, ATL1, CA3, CCN4, CCT3, CNOT6, CX3CR1, DAB2IP, FERMT1, FFAR4, FRK, GALK1, GNG4, GPLD1, ITGB1BP1, KCNG2, NCOA3, NME5, NTAN1, NUP214, OR7D4, PCYOX1, PLA2G15, PLA2G6, RBFOX2, RORC, RTN4, SCD5, SPIDR, SRSF11, SS18L1, STRBP, TAF6, TH, WASL, WBP2, WDR20

Column: NIHMS1554664-supplement-Sup_DataSet_6.xlsx-GO_Neuron_ASD-Unnamed_112
Genes (43): ABHD10, ACADM, AIMP2, APOE, ARAP3, ATG10, BCL6, BCR, CPLX1, CYP8B1, EML5, ENO3, EP300, FA2H, HCK, HMGCS1, IL17A, KCNE1, LIMK1, MOB4, MSH6, NDRG1, NRG1, OPA1, OR5M3, PARD6B, PBX1, PCSK9, PDP1, PIN1, PLB1, PTGES3, RARS1, RYR1, SNCA, TBC1D12, TBC1D17, TLN1, TNFRSF11A, TPP1, USP3, USPL1, WRN

Column: NIHMS1554664-supplement-Sup_DataSet_6.xlsx-GO_Neuron_ASD-Unnamed_113
Genes (43): ABRAXAS2, ALCAM, ARRB2, C5, CIART, CPEB4, DDX5, DGKQ, EEF1D, EPO, FBP1, GAPDH, HMGCR, HSPH1, IFT20, IKBIP, JAG1, KCNA4, KCNAB1, KIF17, LIF, MAPT, MEN1, MLYCD, NAPRT, NRAS, NUMA1, OGFOD3, OR5J2, PIP4K2C, PPARA, PPP6R1, PRPF3, PTP4A1, SLC9B1, SPIN1, STAC2, STAMBP, STRN, STRN3, TRIM36, USP4, ZC3H7B

Column: NIHMS1554664-supplement-Sup_DataSet_6.xlsx-GO_Neuron_ASD-Unnamed_114
Genes (43): ACSBG1, ADAM2, AKTIP, ALDOC, ANKRD27, ARL17B, ATP1B1, ATP6V0B, CDH2, CEP295, CLOCK, CNR2, DRC9, EPM2A, EXOSC3, FBXL2, FGF1, FTMT, GIP, KCNJ14, KISS1, LAMTOR3, MLC1, MST1R, MYH6, OR10AG1, PAK4, PDIA3, PDSS1, PIN1, RAB3GAP1, RGSL1, RIGI, SEMA4D, SMAD7, SMO, SNCA, SYF2, TP53, TPI1, UNC13C, XRN1, XRRA1

Column: NIHMS1554664-supplement-Sup_DataSet_6.xlsx-GO_Neuron_ASD-Unnamed_115
Genes (42): APOD, ARHGEF7, ATG16L2, CACNB4, CCR6, CEP57, CYP2R1, DECR1, DENND3, DEPDC7, ENO2, FBXW7, FOXK2, HNF1A, HSD17B12, INSR, KALRN, KIF14, KNSTRN, MACROH2A1, MORC1, NSL1, NT5DC2, OR4S2, PPIP5K2, PPP1R13L, RAPGEF1, RELN, RGS19, RMND5A, RPAIN, RPL24, RPL34, RRM1, RYR2, SNW1, SOS1, SPINK1, THBS1, TRDMT1, TRIM28, XCL1

Column: NIHMS1554664-supplement-Sup_DataSet_6.xlsx-GO_Neuron_ASD-Unnamed_116
Genes (41): ALDOA, ALKAL1, ARHGEF16, ARPP19, BLOC1S1, CASQ1, CSTB, CXCL17, CYP4F2, DDX59, ECH1, ENC1, FCER2, FLT1, GATA3, GNG12, GRIN2D, GRIN3B, HDGFL3, HOOK3, IGFBP3, ITK, KCNB2, MYOF, NCBP2, NPM3, PDGFRB, PPARGC1A, PPP1R8, PRKAB1, PTPN9, RFWD3, ROPN1B, RTP1, SLC8A3, SMAD4, SMTNL1, TBC1D15, TBXT, TRIM28, TRIP12

Column: NIHMS1554664-supplement-Sup_DataSet_6.xlsx-GO_Neuron_ASD-Unnamed_117
Genes (42): ABTB1, ADA, ANAPC13, ANXA7, ARF1, ATG4B, ATP10B, CHRNB2, CSGALNACT1, CXCL10, CYCS, CYP4Z1, DICER1, DLAT, DNMT1, DSE, EPHA4, GAS6, GNAT1, GPI, GPSM2, GTPBP4, HES5, HSPA8, JUP, KIF7, LONRF1, MAPK3, MDM2, OR2T1, PLEKHA1, PLIN3, PPP3R1, PRSS37, PSMB6, SCAP, SESN2, SGK1, SYNPO, TNPO2, WDR48, ZPR1

Column: NIHMS1554664-supplement-Sup_DataSet_6.xlsx-GO_Neuron_ASD-Unnamed_118
Genes (41): AADAC, ABITRAM, AKT2, ANXA3, APEX1, ARC, ARHGAP9, ATG2A, C1QBP, CALM2, CYP4F12, DNAH1, DNAH7, ELANE, ELOC, EPS8L1, GABARAP, GNAI2, GNG5, GRIN2A, HSPA8, ICAM4, IDNK, INTS2, JAK3, MGMT, MRPL3, MYH4, OPRD1, OR10P1, PLK1, PPP1CA, PTS, SGO1, SYNE1, TAF5L, TAL1, TJP1, USP21, UST, VDAC2

Column: NIHMS1554664-supplement-Sup_DataSet_6.xlsx-GO_Neuron_ASD-Unnamed_119
Genes (41): ACADL, ARHGEF11, BCL2L1, CCT2, CYP4X1, DCPS, DLGAP3, DLL1, DYNC2I2, EIF1B, EIF4G2, ELAVL4, EPC2, ETFB, FEZ2, FTSJ3, GPX1, ICAM2, ICAM5, INPP5E, LRRC55, MAU2, MET, MINDY1, MYO1A, NCKAP1L, NDRG1, NEK6, NFKBIA, OR52W1, PCSK4, PDE3A, PLCZ1, QDPR, QKI, RAN, RNF20, SNCG, STAC, TNK1, ZAP70

Column: NIHMS1554664-supplement-Sup_DataSet_6.xlsx-GO_Neuron_ASD-Unnamed_120
Genes (41): ACSL1, AGXT2, AMBRA1, ARHGEF2, ATP2A2, BCL2, CADM4, CATSPER2, CYP27C1, DCLK1, DDX6, DHX58, EIF4G1, EPHB2, FHL2, GAA, ITGB6, KCNH8, KDM3A, LIN7B, LMX1A, MAP1A, NFATC4, OR4B1, PDP2, PLK3, PREX1, PWP1, PYDC2, RPS27A, SH3RF2, SMURF1, SNX9, SULT2A1, SYT16, TBC1D13, TKFC, TRPC1, UTP6, VPS4B, YLPM1

Column: NIHMS1554664-supplement-Sup_DataSet_6.xlsx-GO_Neuron_ASD-Unnamed_121
Genes (41): ABCD4, AGAP3, ARHGAP40, ASXL2, CHD5, CNTNAP2, CYP4A11, DUSP3, FBXO2, GOLGA2, HNF4A, HTRA2, ID2, INS, KCNJ12, KLHL26, KRAS, LATS1, MTCL2, MTOR, NUCLEOLIN, OR11H4, PCCB, PDK1, PEX13, PLA2G4C, PPP1R3B, PTGES3L-AARSD1, RAB33B, RBM25, RHNO1, RIC1, RPS13, RPS16, SETDB2, SNCA, TCIRG1, UBE2L6, YES1, ZC3HAV1, ZCCHC14

Column: NIHMS1554664-supplement-Sup_DataSet_6.xlsx-GO_Neuron_ASD-Unnamed_122
Genes (40): ABCC11, ACADM, AGMO, ANK2, BMP7, BRINP2, CAMKK2, CCNA2, DNAJC6, EIF2B4, ELSPBP1, FOXO1, GCDH, GNG7, HINT2, IL1R1, IPO8, KCNH7, LRRTM1, LSM1, MAGOHB, MAP2K6, MYO5B, NFKB1, NSMCE2, OR4D11, PCTP, PFKM, PPM1E, RAB11FIP4, RAD9A, RAPGEF1, RBP1, RGS2, RPS19, SMNDC1, SYNPO2, TRIP10, VAV3, YKT6

Column: NIHMS1554664-supplement-Sup_DataSet_6.xlsx-GO_Neuron_ASD-Unnamed_123
Genes (40): ARRB1, BMAL1, CLIC4, CTDSP2, CYP26C1, CYTH2, DVL1, EIF4H, EN1, EXT2, FOXO6, GAPDH, GAPDHS, GAR1, GRB2, IGSF21, KAT5, KCNMB1, KIF18A, LRRC26, MSX2, MYO1D, NADK2, NGF, OAS2, OR11H6, OSBPL1A, PFKFB4, PIK3R3, RAE1, RNF111, RPS15, SDC1, SKP2, STIM1, TBC1D20, TOP2A, TSNAX, UBXN2A, VTN

Column: NIHMS1554664-supplement-Sup_DataSet_6.xlsx-GO_Neuron_ASD-Unnamed_124
Genes (40): BMPR2, CADM4, CDK1, CHRNB4, CNOT2, DDX39A, DNMBP, ECM2, FRG1, HBA2, HPGDS, HYAL1, KCNQ5, KIFC2, MRPL19, NABP1, NFKB1, NIPSNAP2, OR4K17, PANK1, PDK1, PON3, PPP2R2D, PRKAB1, PROX1, PTPN22, RAB1B, RAN, RGS13, RIOK3, ROCK2, RTF1, SLC17A8, SNX18, STK11, SYTL1, THADA, TNIP1, UBR1, WBP4

Column: NIHMS1554664-supplement-Sup_DataSet_6.xlsx-GO_Neuron_ASD-Unnamed_125
Genes (40): ACMSD, ALKBH2, AMFR, ATG13, ATP5F1E, BCL2L1, CALHM1, CAV2, CD36, CDC42EP1, CHRM2, CRH, CSPG5, CTDNEP1, ELF2, GAPDH, GPR55, HOOK3, IGFBP5, KCNIP1, KLF5, MINDY3, MYH10, NCKIPSD, NET1, NPHS2, NPY1R, OR10H4, PDLIM1, PIGK, PON2, PRDM5, PTH, RAB11FIP2, RAB23, SEPSECS, SLC8A2, STK11, TARDBP, ZNF541

Column: NIHMS1554664-supplement-Sup_DataSet_6.xlsx-GO_Neuron_ASD-Unnamed_126
Genes (40): ACOD1, ACSS1, APOA1, ARHGEF4, CAV1, CCNA1, CHD6, CNR1, CXCL12, CYP2B6, DOCK4, ELP4, EPM2A, ERRFI1, FGF8, GSTO1, KCNK18, KIF5C, KPTN, LEF1, LIG4, LPXN, MDFIC, NLRP10, OGDH, OR51B6, OXR1, PASK, PENK, PFKM, PTPN11, SCAP, SMCR8, SNX27, SPATA46, SPOP, TENM3, TPI1, UBC, UBE2Q1

Column: NIHMS1554664-supplement-Sup_DataSet_6.xlsx-GO_Neuron_ASD-Unnamed_127
Genes (40): ABCC5, ANXA9, BCL11A, CAV1, CCT7, CHN1, CNTF, CREB1, CYP2F1, DARS1, DDX27, DRD2, ENO2, ENPP7, ETFBKMT, FBXL13, FES, GBX1, HKDC1, HRAS, HSPB1, MAPK3, MTCL1, NEUROG1, OR4L1, PFN1, PRND, PSPC1, PUS3, RANBP2, RGS2, SPACA1, SPART, SPRY2, TBC1D12, TFEB, TPCN1, ULK1, UNC93B1, USP12

Column: NIHMS1554664-supplement-Sup_DataSet_6.xlsx-GO_Neuron_ASD-Unnamed_128
Genes (40): ACADL, ANXA2, APOBEC1, ARHGAP22, ATP8A1, ATR, AXIN1, BIRC2, BRCA2, CARS1, CCNI, CD2, CLVS1, CNR1, CRIPT, CYP2A7, DAP, ETV5, FAM170B, FARSB, FXN, HK1, ICAM2, INO80C, JPH2, KCNJ11, KCNJ14, KLHL21, KPNB1, LIMK1, LRRCC1, MDM2, OR4K13, PLCB1, PPP1R3A, PRKAG2, RAC1, RBBP6, RGS14, SYT2

Column: NIHMS1554664-supplement-Sup_DataSet_6.xlsx-GO_Neuron_ASD-Unnamed_129
Genes (40): ABCC10, ADRA2A, AGT, AICDA, ARSB, CATSPER4, CD81, DBNL, ENG, FOXF1, GABARAP, GBA1, GCK, GLS, HBA1, HKDC1, IGSF21, IQSEC3, KRR1, LCK, LRRC59, MRPL37, NDN, NMNAT2, NR4A3, OR4K5, OSBPL10, OTULIN, PFN1, POFUT3, PP2D1, SETD1B, SLC18A2, SMU1, SPIRE1, SWI5, TRIM58, TWF2, UBE2B, USP6

Column: NIHMS1554664-supplement-Sup_DataSet_6.xlsx-GO_Neuron_ASD-Unnamed_130
Genes (39): ALKBH6, ANK3, ARPC3, ATP1B2, ATP6V0E1, CABLES1, CKAP5, CLK2, DDX39A, DNAH8, ECE1, EEF2K, HDDC3, HK1, IQCF1, KAT7, LRIT3, MAPK14, METTL21C, MMD2, NOP2, NPC2, OR4N2, PANK4, PDLIM1, PECR, PTGR1, PTK2B, RAB39A, RAD23B, RPL22, RYR1, SLC6A4, SNCA, STAC3, TRIM17, TSC1, UCHL1, YWHAE

Column: NIHMS1554664-supplement-Sup_DataSet_6.xlsx-GO_Neuron_ASD-Unnamed_131
Genes (39): ABCC4, AKAP6, AQP8, BNIP1, CACNA1H, CDK4, CHRNA2, EIF2B1, F3, FCSK, GABRA5, GART, GIT1, GLIPR1L1, GNG2, GPAM, GRB2, HMG20A, MDN1, MYO10, MYO1D, OR4M1, OTOGL, OTUD6B, PACS2, PDE4B, PRKAG3, RALGPS1, RBM24, RGS2, RNF168, SH3BP4, TRMT9B, TTLL5, TXN, TYRP1, VTN, YWHAE, ZC3H13

Column: NIHMS1554664-supplement-Sup_DataSet_6.xlsx-GO_Neuron_ASD-Unnamed_132
Genes (39): ADPGK, AQP9, ATG9B, BRAF, BYSL, CACNA1E, CETN1, CNR2, CPE, CYP2A6, DAB2IP, DUSP28, FASLG, FBXW12, GIPC1, HOMER1, IQGAP2, KIF25, KYNU, MAPT, MRPS15, NAV2, NPRL2, OR5AN1, PTGDS, PTPN6, RANGRF, RPL19, RPS12, SESN2, SKIC8, SLIRP, SRSF6, TDRD12, TEK, THBD, TOR1A, USP25, USP37

Column: NIHMS1554664-supplement-Sup_DataSet_6.xlsx-GO_Neuron_ASD-Unnamed_133
Genes (39): ANAPC10, ANXA2, ARHGAP26, ARHGEF39, ATP5IF1, B4GALT5, CATSPERD, CCDC66, CLEC4A, CNGA1, DDX31, DNAJC15, DNMT3A, EGLN2, EIF4G1, ESYT2, GPD1L, HBS1L, HK2, KCNJ2, MYOCD, NR5A1, NSUN4, OR4C5, PBX3, PFN1, PGAP1, PHYH, RPL34, RTN4RL2, SCP2, SRC, TBP, TNFAIP1, TRIP4, TSPYL5, USP16, USP22, USP44

Column: NIHMS1554664-supplement-Sup_DataSet_6.xlsx-GO_Neuron_ASD-Unnamed_134
Genes (38): AEN, ARFGEF2, ARRB1, ATP6V0C, BABAM2, BRIP1, CATSPER1, CRTAM, CYTH1, DPH5, EGR1, ERLIN1, ESCO1, GDNF, GPLD1, GRIN3A, HARS2, HIF3A, IFT20, MAP6D1, MCRS1, MED30, OR4C3, PARK7, PDXK, PIKFYVE, PKD2, PLA2R1, PSD2, QKI, S100A10, SFRP1, SOHLH2, STYX, SYNJ1, TBC1D5, XPA, XRCC3

Column: NIHMS1554664-supplement-Sup_DataSet_6.xlsx-GO_Neuron_ASD-Unnamed_135
Genes (38): ACAP3, ACBD5, ADIPOR1, CLN3, CNKSR3, DARS2, DUSP22, DYNC2I1, FLAD1, GDAP1, GNA13, GRM5, HECTD2, HSPA8, INPP5B, KCNU1, MECR, NFYB, NR1D1, OR4S1, PAIP2, PDE10A, PLA2G7, PSMD4, RAB34, RAD51B, RANBP6, S100A6, SDCBP, SKA2, SKOR1, SLC2A4RG, SMAD4, SMC2, STAM2, THG1L, UMODL1, YWHAE

Column: NIHMS1554664-supplement-Sup_DataSet_6.xlsx-GO_Neuron_ASD-Unnamed_136
Genes (38): ATP13A4, CACNA2D1, CD274, CEP57L1, CNR2, CYP2C18, DNPH1, DROSHA, EHD1, ERBIN, FGD2, GNAT3, GRIN2B, HK2, HK3, HTRA2, KHDRBS1, LAMTOR3, LLGL1, LRRK2, MTA1, MYC, NECTIN3, NLGN2, OR4X1, P3H4, PDE7A, PRR12, PSMB4, PTK2B, RDX, RPS6KA1, SDCBP2, SLC35D1, TAF8, TBC1D9, TRIM68, UBR5

Column: NIHMS1554664-supplement-Sup_DataSet_6.xlsx-GO_Neuron_ASD-Unnamed_137
Genes (36): APOD, ATG7, C7, CCNE1, CHEK2, CLVS2, CRIPTO, CRTAM, DCTN3, DNAJB1, EPHX2, EVA1A, FDXR, GALK1, GHSR, GLE1, GNE, GPR37, HELB, IL2, KCNJ5, KLHL26, MX2, NRXN2, NT5M, NUDT12, OR51V1, PLA2G4A, PRKCG, PSMC2, SIRT3, SNRPB2, TARS1, THY1, TNP2, TRIM29

Column: NIHMS1554664-supplement-Sup_DataSet_6.xlsx-GO_Neuron_ASD-Unnamed_138
Genes (37): ACVR2A, CANX, CHMP3, CTH, EIF4G2, ENO3, ENOX1, FABP3, FSHR, GAS2L1, GLIS2, GNG10, HSF1, HSPA8, ITK, JOSD2, KIAA1586, KIF13A, KLHL14, MAP1LC3C, MRPS14, OR52E2, PDE8B, PLCE1, PRDM16, PRKAA2, RAP1GAP2, RAPGEF2, RARS1, SACM1L, SIX3, SLC6A1, SMARCA4, SNX30, TDRKH, TFF3, URI1

Column: NIHMS1554664-supplement-Sup_DataSet_6.xlsx-GO_Neuron_ASD-Unnamed_139
Genes (37): ABI2, ALOX12, APLP1, ARC, BARD1, CACNA1D, CNOT6, DDX6, DNAJC25-GNG10, EHD1, ETF1, GHSR, HAAO, HIP1, IZUMO1, KIF18B, KIF23, LPXN, MACROH2A1, MTF2, MTR, NSRP1, OR51L1, PAEP, PDE4D, PEX1, PPP3R1, PRKAG3, PTH1R, PTK2B, RAD51D, SMURF1, SYT8, TBC1D14, TRH, UBE2E3, UBXN1

Column: NIHMS1554664-supplement-Sup_DataSet_6.xlsx-GO_Neuron_ASD-Unnamed_140
Genes (37): ALDOC, ALK, ARHGEF17, ATG9A, ATP6V1F, C9, CBL, CCR2, COQ8A, CYP2R1, DOC2A, DROSHA, EIF4G2, FGF2, FLT3, GPS2, HK3, KATNA1, KMO, KNL1, LRFN1, LYN, OR51G2, PARP9, PDXP, PIN1, RAB3GAP1, RNASE10, RNF207, SEPTIN7, SERP1, SETDB1, SMURF1, TGFB1, UBE2E1, USP24, XRN1

Column: NIHMS1554664-supplement-Sup_DataSet_6.xlsx-GO_Neuron_ASD-Unnamed_141
Genes (36): ADORA2A, AKR1A1, ATP1A3, ATP6V1B1, CD244, DDX6, G3BP2, GRIN3A, GYG1, HAUS2, HERPUD2, HP1BP3, KDM4D, LONRF2, MADD, MAPKAPK3, MAPT, MYO1B, MYSM1, MYZAP, NCBP2, NECTIN1, NUP54, OR51A7, PDE4D, PDHA2, PINK1, PLCB1, PPARGC1A, PRKCE, PTK2B, RGS22, SMYD2, TIRAP, TWIST1, UBXN2B

Column: NIHMS1554664-supplement-Sup_DataSet_6.xlsx-GO_Neuron_ASD-Unnamed_142
Genes (35): ABCD3, ACTR2, CAMKMT, CBL, CD81, CHD7, EXPH5, FGD4, INO80, JAKMIP3, KRT14, MBD4, MTOR, MTSS2, NAXE, NDST3, OR51T1, ORMDL2, OSBP, PPP2CA, PPP3CA, RNF112, RNF34, RRP9, SLC5A5, SRMS, STC1, TMEM59, TWF1, USP1, VPS16, WBP2NL, WIPF3, ZAP70, ZNF706

Column: NIHMS1554664-supplement-Sup_DataSet_6.xlsx-GO_Neuron_ASD-Unnamed_143
Genes (35): ACTR3, AFDN, ATP1B2, ATXN7, BRINP2, COPS5, CORO1C, CPT1A, DSCAM, HAMP, IFT81, IRGM, IZUMO1R, KCNE2, KCNJ1, KIF11, LPGAT1, LRRC4, NAT8, NECTIN1, NHEJ1, NMNAT3, NUCLEOLIN, OGG1, OR51S1, PGAM2, PRICKLE1, PROX1, QSOX1, RB1, RIN2, RNF139, SAXO2, TGM3, VWF

Column: NIHMS1554664-supplement-Sup_DataSet_6.xlsx-GO_Neuron_ASD-Unnamed_144
Genes (35): APOA5, ARHGEF11, ASAP1, ATP8B3, CALM3, CD81, CHRNA10, CUZD1, DCUN1D3, EIF2B4, F10, FGF6, FOXL2, G0S2, GIGYF2, GPER1, GPR65, GTF3C2, HABP4, KHDRBS1, KIF19, KPNA1, LIPT1, MALT1, MOCS2, NUP58, OR51F2, OSBPL9, PARK7, PIK3CG, PPFIBP1, PSMD6, PTEN, TCP11, VMA12

Column: NIHMS1554664-supplement-Sup_DataSet_6.xlsx-GO_Neuron_ASD-Unnamed_145
Genes (35): APOA1, APOA4, BBS4, BMPR2, CCR7, CHMP4A, ELAPOR1, ELOVL7, FBP1, H2AX, IFIH1, KIF1A, KRT18, KSR1, METTL21A, MYO18A, NEGR1, OR14C36, OR1D2, PIWIL1, PTN, RAB38, RBM39, RPL21, RPS13, RPS15, S100A1, STARD13, TBC1D30, THY1, TNNT3, XRN1, ZC3H12A, ZNF365, ZNF738

Column: NIHMS1554664-supplement-Sup_DataSet_6.xlsx-GO_Neuron_ASD-Unnamed_146
Genes (34): ACSL3, ACSL6, AGAP3, ALDH8A1, APOC3, ATP6V1E1, BAP1, CAV1, CHRNB2, DCTN1, HIP1R, LAMTOR2, MAP2K2, MRPS2, MYH6, NR2F2, NRGN, OR2M7, PANK2, PFKFB4, PGM2L1, PML, PPFIBP1, PTPN6, RNF26, SLC34A1, SNCA, SNCG, TP53, USP8, WASF1, WDR75, WIPF1, XRCC6

Column: NIHMS1554664-supplement-Sup_DataSet_6.xlsx-GO_Neuron_ASD-Unnamed_147
Genes (34): ARHGDIA, CANX, CDC25A, CNP, CORO1C, DARS1, ESRRB, FGF2, GHRHR, HBEGF, HCRT, ITGA1, KCTD13, LARS1, LEPR, MBTPS1, MKKS, MPPE1, OPA1, OR2T12, PDHX, PGAM2, PRR7, RAP1A, RPL24, RPL5, SERPINA12, SETD7, SNAI1, STK38, THOC6, TOP2A, XRCC2, ZPBP2

Column: NIHMS1554664-supplement-Sup_DataSet_6.xlsx-GO_Neuron_ASD-Unnamed_148
Genes (34): ACO1, BGLAP, BUD31, CCN6, CENPE, CHD1L, COX11, ELOVL3, FARSB, FBXW8, FZD4, IFT54, IL1B, KCNC3, KLHL32, LIN7A, LRRC38, MFN2, NCBP2, NSD3, OR2T33, PDP1, PIAS3, PTGES3, RASA2, RASGRF2, RNF123, SFPQ, TBC1D20, TRAF2, TRIM13, VAV1, VAV3, WRAP53

Column: NIHMS1554664-supplement-Sup_DataSet_6.xlsx-GO_Neuron_ASD-Unnamed_149
Genes (33): ACAD10, AKT1, ARHGEF19, CDKN2A, CLINT1, DCTN1, DHX30, EIF4G1, ERCC6, EXOC8, EZH2, FBP1, GAL3ST1, GBP1, GNG13, HYAL3, IL5, INSIG2, KRT18, LEF1, LRRC52, MAP1B, MOGAT2, MTHFD1L, MYBPC3, OR2AJ1, OTUD4, SEZ6L2, SNRPA1, TRAF6, TSFM, WARS2, ZFYVE9

Column: NIHMS1554664-supplement-Sup_DataSet_6.xlsx-GO_Neuron_ASD-Unnamed_150
Genes (33): AGO2, AHR, ARHGAP32, BSPH1, CCDC136, CNKSR1, CTSS, EPHX2, FGF1, FMN1, GAPDH, GNG11, GPX1, IGF2, KCNJ10, MED1, MYO1E, OR2T8, PDE1A, PGM2L1, POLE3, PPP1R1B, RAB29, RERE, RPF1, RRAGC, SYCP3, THBS4, TNS2, TRIM22, UBE2O, USP49, VPS4A

Column: NIHMS1554664-supplement-Sup_DataSet_6.xlsx-GO_Neuron_ASD-Unnamed_151
Genes (33): ADGRB3, ADORA1, ATP1A4, BRCA2, C3, CR2, DNAJB1, EBNA1BP2, FASTKD3, FGF1, FOXK1, GNGT1, HACD1, HERC2, KBTBD11, LALBA, LGALS8, MYH4, OR2G3, PRKAA1, PRKDC, RDH10, RIGI, RPL11, RPS15, SETDB1, SNX22, TAF5, TH, TPI1, TRAPPC13, TRPV4, ZP3

Column: NIHMS1554664-supplement-Sup_DataSet_6.xlsx-GO_Neuron_ASD-Unnamed_152
Genes (32): AARS2, AGAP2, ARIH2, ARPC3, ATP6V0B, CD46, CLTC, DDIT4, DLG4, ELL3, ENO2, GTF2H5, HIP1, IGHMBP2, ITPKB, KAT14, KDM1B, LIAS, NSUN4, OPA3, OR2G2, PCBD1, PDGFRB, PENK, PNISR, PRKAG3, RAPGEF1, RARS1, SERPINA5, TOR1AIP1, UCN, WIPI2

Column: NIHMS1554664-supplement-Sup_DataSet_6.xlsx-GO_Neuron_ASD-Unnamed_153
Genes (31): ATP8A2, BCL2L2, CATSPER4, CCR1, CDCA3, CHEK1, DARS2, DBN1, ECT2, GNAI1, GPR88, LDHB, MITD1, MUC5B, MYOG, NNMT, NXT1, OR2B11, PANK2, PARP1, RGS8, RHOB, RPL22, RPS6KB1, SNAP25, SOX4, STAT3, STX12, TXNL4A, UBE2N, VCP

Column: NIHMS1554664-supplement-Sup_DataSet_6.xlsx-GO_Neuron_ASD-Unnamed_154
Genes (31): AKR1D1, ASTL, BMP2, CHRM3, COLEC11, COQ4, CTSD, DNAJB2, EEF1AKMT1, EEF1E1, FOXJ1, GNAZ, ITGB3BP, MTA1, MYH10, NCF1, NEDD9, OR2D3, OTUD1, PEX5L, PIK3R1, PPIP5K1, PRKAB1, PRKCD, RALB, RECQL5, RNF212, RPL24, SMG7, TOE1, UTP25
